Paper: PMC8864631
Source: Rummagene, which extracts columns of genes from supplementary tables. Genes are given as human symbols even where the study used another organism, and not in the table's order.

Column: jjab129.nxml--Target
Caption: [Ozyme #9997S] for 30 min, the membranes were incubated with antibodies, as detailed in **Table 2**  Antibodies used for western blottingGAPDHJAK1JAK2JAK3TYK2P-STAT1P-STAT2P-STAT3
Genes (24): LRCH2, ZSWIM4, JAK3, ABLIM1, CADPS2, ZFYVE1, TAF4, DGUOK, IRF9, POLDIP3, ARL14EP, OAS1, JAK2, FECH, GAPDH, PHF21A, KANK3, TMEM120B, ZNF782, PRXL2A, RNPEP, ZDHHC23, TYK2, JAK1

Column: jjab129.nxml--Antibody_targeting
Caption: [Ozyme #9997S] for 30 min, the membranes were incubated with antibodies, as detailed in **Table 2**  Antibodies used for western blottingGAPDHJAK1JAK2JAK3TYK2P-STAT1P-STAT2P-STAT3
Genes (5): JAK3, JAK1, TYK2, JAK2, GAPDH
